Source: Rummagene, which extracts columns of genes from supplementary tables. Genes are given as human symbols even where the study used another organism, and not in the table's order.

Genes (28): IFI27, LAMA3, ANGPTL1, ASCL2, HDAC9, GAL3ST4, OASL, HES4, IFIT1, H2BC21, GMPR, ENPEP, RIGI, IFITM2, CCL7, CLEC2D, MDK, MX2, ISG20, PLA2G4C, IFI6, BTC, LGALS9, CAPN3, RSAD2, C3AR1, KLK10, ISG15
Column: 13287_2025_4394_MOESM1_ESM.xlsx-Sheet2-Unnamed_1; 13287_2025_4394_MOESM1_ESM.xlsx-Sheet2-Unnamed_26; 13287_2025_4394_MOESM1_ESM.xlsx-Sheet2-Unnamed_27; 13287_2025_4394_MOESM1_ESM.xlsx-Sheet2-Gene_information

Paper: PMC12124064
